Paper: PMC3722447
Source: Rummagene, which extracts columns of genes from supplementary tables. Genes are given as human symbols even where the study used another organism, and not in the table's order.

Column: 431_2012_Article_1773.nxml--Gene
Caption: Much of the information that we have reviewed here, is also summarized in Table **1**  Synopsis of the clinical featuresTortuosityFBN1TGFBR1/2SMAD3COL3A1SLC2A10ELNFBLN4FBLN5LTBP4ACTA2MYH11ADAMTSL2
Genes (11): ACTA2 ADAMTSL2 COL3A1 EFEMP2 ELN FBLN5 FBN1 LTBP4 MYH11 SLC2A10 SMAD3
